Paper: PMC8289045 (part 3 of 3)
Gene lists read by software from the paper's tables and supplementary files (Rummagene). Names were converted to human gene symbols, whatever the organism studied; row order is not kept.

Column: ppat.1009732.s007.xlsx-Downregulated_DEGs-CFSEneg_vs_CFSEpos_HIVneg_and_HIVpos_common_DEGs
Genes (1457): AARS2, ABCA3, ABCA5, ABCA7, ABCB8, ABCF2, ABHD14B, ABI1, ABLIM1, ABR, ABRAXAS1, ABTB1, ACACB, ACAD10, ACRBP, ACSL5, ACTA2, ADA2, ADAM17, ADAMTSL1, ADARB1, ADCY4, ADH4, ADHFE1, ADSS1, AFF3, AFTPH, AGAP4, AGAP6, AGO4, AHR, AHSP, AKAP11, AKAP13, AKAP17A, AKAP8L, AKNA, ALDH5A1, ALPK1, ALPP, AMT, AMY2A, AMY2B, ANAPC16, ANGEL2, ANK3, ANKAR, ANKK1, ANKMY1, ANKRA2, ANKRD11, ANKRD12, ANKRD36, ANKRD36B, ANKS1B, ANKS3, ANKZF1, ANP32E, ANXA2R, AP5Z1, APBA2, APBA3, APBB1IP, APBB3, APH1B, APOF, APOL2, APPBP2, ARAP1, ARB2A, ARFGAP1, ARFGEF1, ARGLU1, ARHGAP45, ARHGEF3, ARID1B, ARID4B, ARID5A, ARLN, ARMCX4, ARMH1, ARRDC2, ARRDC5, ARSA, ASAP1, ASB1, ASPRV1, ASPSCR1, ASTE1, ATG10, ATG12, ATG14, ATG16L1, ATG2A, ATM, ATOSA, ATP11B, ATP2A3, ATP5IF1, ATP6AP1, ATP6V1C1, ATP7A, ATXN2L, ATXN3, ATXN7L3B, AXIN2, B4GAT1, BAIAP2L2, BATF, BAZ2B, BBS2, BBS4, BBX, BCL2A1, BCL6, BEX2, BEX4, BICD2, BICRAL, BIRC2, BLCAP, BLOC1S6, BLZF1, BMP8B, BRD3, BRICD5, BRPF1, BRWD1, BSDC1, BTAF1, BTN2A1, BTN2A2, BTN3A1, BTN3A3, BUD23, C11orf96, C12orf76, C15orf40, C17orf100, C17orf75, C1QTNF6, C1orf162, C1orf52, C2CD2, C2orf42, C2orf68, C2orf69, C3orf18, C6orf47, C8orf58, CACNA1I, CACNA2D2, CALY, CAMK1D, CAMK2N1, CAMSAP1, CAND2, CAPN3, CAPRIN2, CAPS, CARD11, CARD14, CASP8, CBFA2T2, CBX4, CBX7, CBY1, CC2D1B, CCBE1, CCDC125, CCDC14, CCDC174, CCDC191, CCDC198, CCDC66, CCDC69, CCDC93, CCDC9B, CCND1, CCNL2, CCR7, CCS, CD47, CD84, CDAN1, CDC16, CDC50A, CDK10, CDK20, CDK5R1, CDK5RAP3, CEBPA, CEBPB, CEBPZ, CENATAC, CEP135, CEP164, CEP290, CEP95, CES2, CFAP410, CFAP418, CFAP74, CFLAR, CHADL, CHCHD7, CHD3, CHD6, CHD8, CHD9, CHGB, CHI3L2, CHMP7, CHRNA5, CHRNA6, CIRBP, CITED4, CLCN7, CLDN15, CLEC2B, CLK1, CLK4, CLN5, CLN8, CLYBL, CMKLR2, CMTM8, CNGB1, CNIH3, CNNM3, COA5, COBLL1, COG1, COG3, COL18A1, COLQ, COX19, CPD, CPEB3, CPNE1, CPT1B, CRB3, CRCP, CREB1, CREBL2, CREBRF, CRELD1, CROCC, CROT, CRTC2, CRY2, CRYBA2, CRYGS, CSAD, CSDE1, CSF2RA, CSRNP2, CSTF3, CTBP2, CTSB, CTSF, CTSS, CUBN, CUL9, CXCR5, CXXC5, CYB561D1, CYB5R1, CYBC1, CYFIP2, CYLD, CYP4V2, CYTH4, D2HGDH, DAGLB, DBP, DCAF11, DCAF8, DCLRE1C, DCUN1D4, DDHD1, DDX17, DDX24, DDX42, DDX5, DDX51, DEAF1, DENND4C, DENND5A, DENR, DEPDC5, DEXI, DGKA, DGKQ, DGLUCY, DHRS1, DHRS13, DIAPH2, DIDO1, DIP2C, DMAP1, DMTF1, DMXL1, DNAH1, DNAJB2, DNAJC30, DNHD1, DOCK6, DOP1B, DORIP1, DPEP2, DPH7, DPP7, DPY19L4, DTNB, DTWD2, DTX1, DUSP1, DUSP19, DUSP3, DUSP8, DVL2, DYNC1LI2, DYRK1B, DYRK2, DZIP1L, E4F1, EBLN2, ECEL1, ECHDC2, EDAR, EFNA1, EIF1, EIF1AD, EIF2AK4, EIF2B5, EIF4A2, ELF2, ELMO2, ELMOD1, ELMOD3, ELP2, ENGASE, ENHO, ENO2, ENOSF1, EPC2, EPG5, EPHA1, EPHB6, EPHX2, EPM2AIP1, ERCC3, ERMN, ERP44, ETFRF1, EVI5L, EXD3, EXO5, EXOC7, EXTL3, EYS, EZH1, F2, F2RL1, FAAH2, FAM117B, FAM120B, FAM13A, FAM13B, FAM184A, FAM193A, FAM193B, FAM209A, FAM20B, FAM229B, FAM3A, FAM78A, FASTK, FBH1, FBLN5, FBP1, FBRSL1, FBXL12, FBXL15, FBXL16, FBXO15, FBXO2, FBXO31, FBXO44, FBXO9, FBXW4, FCAR, FCF1, FCGBP, FCMR, FCSK, FGD3, FGF9, FGFRL1, FHIP2B, FKBP14, FKBP5, FNBP4, FOXJ2, FOXO1, FOXO3, FOXO3B, FOXP1, FRYL, FUT6, FXYD7, FYCO1, FYN, FYTTD1, GABARAP, GABARAPL1, GABBR1, GADD45A, GADD45B, GAK, GALR2, GARRE1, GAS6, GATAD1, GBP5, GCC1, GCLM, GCNA, GDPD1, GDPD3, GFOD1, GGA3, GIMAP2, GIMAP7, GIMAP8, GLOD4, GNB4, GNG7, GNL1, GNPTG, GNRH1, GOLGA1, GOLGA6L6, GOLGA8B, GOLGA8T, GON4L, GOPC, GPBP1L1, GPCPD1, GPR18, GPX8, GRIPAP1, GSDMB, GTPBP6, H1-10, H1-2, H2AC20, H2AC21, H2AC7, H2AJ, H2BC15, H2BC21, H3-3B, HABP4, HAPLN3, HAUS2, HBP1, HDAC4, HEATR3, HELZ2, HEXD, HGS, HIP1R, HIPK2, HIVEP2, HMG20A, HNRNPA2B1, HNRNPDL, HNRNPU, HOOK2, HPS4, HSBP1L1, HSD17B7, HSF4, HSPBAP1, HTT, ICA1, IDS, IDUA, IER2, IFFO1, IFFO2, IFI44L, IFITM1, IFNGR1, IFNGR2, IFT172, IFT38, IGIP, IKBKB, IKZF1, IL10, IL11RA, IL17RD, IL18BP, IL21R, IL25, IL6ST, IL7R, ILKAP, ING1, ING4, INPP5F, INSL3, INTS4, INTS6L, INTS9, IQCN, IRAG2, IRF3, IRX3, ISCU, ITGA6, ITK, ITPKB, IVNS1ABP, IZUMO4, JADE2, JAZF1, JHY, JMY, JSRP1, KANSL1, KANSL2, KAT6A, KAT6B, KAT7, KAT8, KBTBD2, KBTBD7, KCNK5, KCNK6, KCTD7, KDM2A, KDM3A, KDM3B, KDM4B, KDM5D, KDM6B, KDM7A, KDSR, KHDC4, KHNYN, KIAA0319L, KIAA0513, KIAA0586, KIAA1191, KIFC2, KIZ, KLF12, KLHDC2, KLHL21, KLHL24, KLHL27, KLHL3, KMT2E, KMT5C, KRT17, KRT18, L3MBTL2, L3MBTL3, LAT, LCOR, LDLRAP1, LEF1, LENG1, LEP, LEPROTL1, LGALS8, LILRB1, LIN52, LIN7B, LMBR1L, LMNTD2, LMO3, LMO7, LMOD3, LMTK3, LONP2, LPAR2, LPAR6, LPIN1, LRIG2, LRRC32, LRRC37B, LRRFIP1, LSM14A, LSMEM1, LSR, LUC7L, LUC7L2, LUC7L3, LY9, LY96, LYRM9, LZTFL1, LZTS3, MADD, MAGED2, MAGEH1, MAGT1, MALT1, MAN1B1, MAN1C1, MAN2A1, MAN2B2, MAN2C1, MANBA, MAP3K11, MAP3K12, MAP3K2, MAP3K5, MAP3K7CL, MAPK8IP3, MARCHF6, MARF1, MAST3, MAU2, MAZ, MBD4, MBNL3, MBOAT2, MBP, MBTPS1, MCF2L, MCHR2, MCM3AP, MCMDC2, MECR, MED13L, MED16, MED29, MED6, MEF2D, MEGF6, MEPCE, METTL17, METTL8, MFN1, MFSD11, MGARP, MID2, MIDN, MIGA1, MIGA2, MIMS2, MINDY1, MINDY2, MKLN1, MKRN1, MLLT6, MNT, MOAP1, MOB2, MOB3C, MOV10, MPHOSPH8, MPPE1, MRFAP1L1, MRI1, MRPL43, MRPL55, MRPL57, MRPS21, MRPS25, MSANTD2, MSL2, MSL3, MTHFR, MTMR3, MTR, MTURN, MVB12B, MX2, MYBL1, MYCBP2, MYH3, MYLIP, MYO15A, MYO18A, MYO3B, MYO7A, MYO9A, MYO9B, MYOM1, MYPOP, MZF1, N4BP1, N4BP2, N4BP2L2, NAALADL1, NABP1, NADSYN1, NAGK, NANOS1, NAPB, NARF, NAT9, NAV2, NAXD, NBAS, NBPF11, NBPF9, NCK2, NCKAP5L, NCOA1, NCOR1, NDE1, NDRG2, NDST2, NDUFAF7, NDUFB1, NDUFB4, NEK8, NETO2, NEURL3, NEURL4, NFAT5, NFATC2IP, NFE2L1, NFIA, NFKBIZ, NFX1, NFYB, NICN1, NIN, NIPA1, NIPBL, NISCH, NKTR, NKX2-2, NLRP1, NLRP8, NME3, NOL8, NOXA1, NPAT, NPHP3, NPIPB13, NPIPB9, NPR2, NR3C1, NR3C2, NRDE2, NRXN3, NSMAF, NSMCE3, NSMF, NSUN5, NTN5, NTRK3, NUAK2, NUB1, NUBPL, NUDT16L1, NUMA1, NUMBL, NXF1, NXNL1, OBSCN, OCIAD1, OFD1, OGA, OGT, OR1J1, ORMDL1, OSBPL2, OSBPL7, OTUD5, OVGP1, P3H2, P4HTM, PABPC1L, PACRGL, PAG1, PALM2AKAP2, PAN2, PAQR8, PARP12, PARP14, PARP6, PARP9, PATE1, PATE2, PATL2, PBRM1, PBX4, PBXIP1, PCDHB9, PCED1A, PCNX1, PCP2, PCSK1N, PCSK7, PCYOX1, PDCD4, PDE4C, PDE9A, PDK1, PDXK, PER1, PEX39, PFKFB4, PGAP3, PGLYRP2, PGRMC2, PHAX, PHF1, PHF11, PHF3, PHIP, PHKA2, PI4KA, PI4KB, PIGX, PIK3IP1, PILRA, PIP4P2, PKD1, PKN2, PLA2G2D, PLCB2, PLCG1, PLCH2, PLCL2, PLEKHA1, PLEKHG6, PLEKHM1, PLIN5, PLPPR2, PLXNA4, PLXNB1, PLXND1, PMS2, PNMA3, PNPLA7, PNPT1, POFUT2, POLDIP3, POLK, POLR2J3, POMT1, PON2, POU3F1, POU6F1, PPFIA4, PPM1K, PPP1R12C, PPP1R13B, PPP1R3E, PPP2R2B, PPP2R2D, PPP2R3A, PPP2R5C, PPP3CC, PPP6R3, PRDM2, PREPL, PRG4, PRKAA1, PRKCZ, PRKD2, PRMT2, PROCA1, PRP4K, PRPF3, PRR12, PRR14, PRR36, PRRC2B, PRRG4, PRRT2, PRSS53, PSD, PSTPIP1, PTAFR, PTAR1, PTGR2, PTGR3, PTK2, PTPN1, PTPN14, PTPRA, PVALB, PWWP3A, QRFPR, QRICH1, QSOX2, R3HCC1L, RAB11FIP4, RAB25, RAB2B, RAB30, RAB33B, RAB3IP, RABL2B, RAD1, RAD51, RAD9A, RALGDS, RALGPS1, RAPGEF6, RASGRP1, RASSF6, RASSF7, RAX2, RBM12B, RBM14, RBM3, RBM33, RBM39, RBM43, RBM5, RBM6, RBSN, RECK, RECQL5, RELCH, REM2, REPIN1, RERE, RESF1, RETREG3, REV1, RFNG, RGL2, RGS14, RGS2, RHBDL2, RHOT2, RHPN1, RIC3, RIPK3, RLF, RMP64, RNASET2, RNF113A, RNF114, RNF126, RNF19A, RNF216, RNF220, RNF227, RNF31, RNF38, RNF44, RNMT, RNPC3, RNPS1, RO60, ROGDI, RORA, RPL10, RPL13, RPL35, RPLP2, RPS19, RPS27, RPS28, RRN3, RSAD1, RSBN1, RSF1, RSRP1, RUFY3, RUNDC1, RXRB, RYK, S100A13, SAFB, SAFB2, SAP25, SARM1, SART1, SART3, SAT2, SBNO2, SCAF11, SCGB3A1, SCNN1D, SCYL1, SCYL3, SDK2, SEC16A, SEC31B, SECISBP2, SELENOM, SELENON, SELENOW, SEMA3E, SEMA4C, SEMA4D, SEPTIN6, SERTAD2, SESN1, SETD1B, SETD6, SETDB1, SETDB2, SETX, SF1, SFI1, SGSH, SGSM2, SGSM3, SH2B1, SH3PXD2A, SH3RF3, SH3TC1, SH3YL1, SHPK, SHROOM4, SIDT2, SIGIRR, SIK3, SIN3B, SIPA1L2, SIRAL2, SKIC2, SLC14A1, SLC18B1, SLC20A2, SLC22A17, SLC25A16, SLC25A38, SLC25A42, SLC26A11, SLC27A1, SLC2A4RG, SLC30A7, SLC35G5, SLC35G6, SLC44A4, SLC46A3, SLC4A5, SLC7A6, SLC8B1, SLC9A9, SLF2, SLX4IP, SMAD3, SMAD5, SMARCD3, SMIM1, SMIM14, SMN1, SNAPC1, SNN, SNRNP200, SNRNP35, SNRPD3, SNU13, SNURF, SORL1, SOX8, SP110, SPACA6, SPAG11B, SPATA13, SPEG, SPG7, SPINK2, SPNS1, SPSB3, SQSTM1, SRRM2, SRSF10, SRSF11, SRSF5, SS18L1, SSTR2, ST8SIA1, STAMBPL1, STAR, STAT1, STAT2, STAT5B, STIM2, STK25, STK36, STOM, STRC, STRIP2, STX4, SUCO, SUGP1, SUGP2, SULT1A1, SULT1A2, SURF2, SURF6, SUSD6, SYAP1, SYCE1L, SYF2, SYNJ1, SYNJ2BP, SYNM, SYT17, SYVN1, TAF4, TAGAP, TAGLN, TANGO2, TAOK1, TATDN2, TBC1D15, TBC1D20, TBC1D2B, TBC1D32, TBC1D4, TBC1D9B, TBL1X, TCAF2, TCEA3, TCEAL2, TCEAL4, TCF20, TCF25, TCIRG1, TDP1, TDRD1, TECPR1, TENM1, TENT4B, TENT5A, TESK2, TFAP2E, TFIP11, TGFBR2, TGIF2, THADA, THAP4, THBS3, TIGD7, TIGIT, TJAP1, TJP3, TLE2, TLK1, TLR1, TM2D2, TMEM106A, TMEM106B, TMEM108, TMEM134, TMEM140, TMEM150A, TMEM156, TMEM175, TMEM187, TMEM200A, TMEM212, TMEM222, TMEM245, TMEM259, TMEM267, TMEM38A, TMEM41B, TMEM45B, TMEM79, TMEM80, TMEM8B, TMEM91, TMOD2, TMUB2, TNFRSF10B, TNFRSF10D, TNFRSF13C, TNFRSF14, TNFRSF25, TNFRSF9, TNFSF15, TNK2, TNNC1, TNNT3, TNRC6A, TNRC6B, TOM1, TOP3B, TOX, TP53INP1, TPCN1, TPR, TPRG1L, TRA2A, TRAF5, TRAPPC2B, TRAPPC6A, TRAPPC9, TRERF1, TRIB2, TRIM13, TRIM14, TRIM22, TRIM27, TRIM38, TRIM39, TRIM44, TRIM52, TRIM56, TRIM66, TRIM8, TRMT10B, TRMU, TRRAP, TSC1, TSHZ2, TSPAN17, TSPYL1, TSPYL2, TSR1, TSTD1, TTC14, TTC21A, TTC3, TTC8, TUBD1, TUBG2, TUBGCP6, TUG1, TULP4, TUT1, TUT4, TWIST1, TXNIP, TYSND1, U2AF1L4, U2SURP, UBA7, UBAC2, UBE2G2, UBN1, UBQLNL, UBR5, UCN, UFM1, UGCG, UGP2, ULK1, UNK, UNKL, UQCC3, USP11, USP47, USP49, USPL1, UVSSA, UXS1, VAMP1, VAPA, VAV3, VCPKMT, VEGFB, VEZF1, VGLL4, VILL, VIPR1, VNN2, VOPP1, VPS11, VPS16, VPS36, VPS41, VPS53, VSTM4, VWA5A, WASL, WBP2, WDR19, WDR26, WDR33, WDR37, WDR59, WDR5B, WDR6, WDR73, WDR74, WDR86, WDR97, WIPF2, WIPI2, WIZ, WNK1, WNT10A, WNT10B, WNT11, WRNIP1, WSB1, XAF1, XPC, XRCC1, XRCC2, XTBD1, YIPF5, YJU2B, YPEL2, YPEL3, YPEL4, YTHDC1, YTHDF1, ZBED5, ZBED8L, ZBTB11, ZBTB20, ZBTB22, ZBTB25, ZBTB33, ZBTB4, ZBTB40, ZBTB43, ZBTB44, ZBTB46, ZBTB48, ZBTB6, ZC3H11A, ZC3H12B, ZC3H7A, ZCCHC14, ZDHHC17, ZDHHC5, ZER1, ZFAND2B, ZFP3, ZFP36L1, ZFP82, ZFYVE27, ZHX2, ZIK1, ZKSCAN4, ZMIZ2, ZMYM1, ZMYM2, ZMYM3, ZNF101, ZNF114, ZNF12, ZNF133, ZNF136, ZNF140, ZNF142, ZNF148, ZNF169, ZNF18, ZNF181, ZNF211, ZNF223, ZNF224, ZNF23, ZNF239, ZNF248, ZNF26, ZNF260, ZNF263, ZNF264, ZNF266, ZNF274, ZNF275, ZNF281, ZNF292, ZNF3, ZNF30, ZNF302, ZNF32, ZNF320, ZNF322, ZNF324, ZNF329, ZNF331, ZNF335, ZNF337, ZNF33A, ZNF33B, ZNF384, ZNF398, ZNF407, ZNF419, ZNF430, ZNF439, ZNF451, ZNF467, ZNF468, ZNF480, ZNF483, ZNF493, ZNF496, ZNF500, ZNF525, ZNF526, ZNF529, ZNF540, ZNF544, ZNF548, ZNF555, ZNF557, ZNF558, ZNF559, ZNF562, ZNF563, ZNF564, ZNF571, ZNF573, ZNF577, ZNF579, ZNF581, ZNF585A, ZNF589, ZNF626, ZNF630, ZNF638, ZNF652, ZNF669, ZNF671, ZNF7, ZNF716, ZNF738, ZNF76, ZNF763, ZNF766, ZNF773, ZNF775, ZNF784, ZNF785, ZNF786, ZNF791, ZNF805, ZNF816, ZNF823, ZNF827, ZNF83, ZNF831, ZNF84, ZNF845, ZNF860, ZNF875, ZNF91, ZRSR2, ZSCAN18, ZSCAN26, ZSWIM1, ZSWIM7, ZSWIM8, ZXDA, ZYG11B, ZZEF1, ZZZ3

Column: ppat.1009732.s008.xlsx-BIOCARTA_IL-6_pathway_genes-DEG
Caption: Fig 8B and **S4 Table**  RNA-seq analysis of LN HIVpos GC-Tfh cells after co-culture with ADA-1 supplementation.We analyzed with RNA-seq GC-Tfh cells treated in co-culture with SEB, in presence or absence of ADA-1. We used Gene Set Variation Analysis (GSVA) by examining Molecular Signatures Databases (MSigDB) Canonical Pathways. We generated heatmaps illustrating the differential gene expression in the IL-6, IL-2 and Th1/Th2 pathways in HIVpos GC-Tfh cells treated in co-culture with ADA-1 versus SEB alone (Fig 8). This Table shows all the upregulated and downregulated DEGs listed in the IL-6 (first sheet), IL-2 (second sheet) and Th1/Th2 (third sheet) pathways, along with their positive or negative log2-fold change (logFC) as well as nominal p-values. Statistical significance was considered with p<0.05.(XLSX)  Click here for additional data file
Genes (21): CEBPB, CSNK2A1, ELK1, FOS, GRB2, HRAS, IL6R, IL6ST, JAK1, JAK2, JAK3, JUN, MAP2K1, MAPK3, PTPN11, RAF1, SHC1, SOS1, SRF, STAT3, TYK2

Column: ppat.1009732.s008.xlsx-BIOCARTA_IL-2_pathway_genes-DEG
Genes (21): CSNK2A1, ELK1, FOS, GRB2, HRAS, IL2, IL2RA, IL2RB, IL2RG, JAK1, JAK3, JUN, LCK, MAP2K1, MAPK3, MAPK8, RAF1, SHC1, SOS1, STAT5A, STAT5B

Column: ppat.1009732.s008.xlsx-BIOCARTA_Th1_Th2_pathway_genes-DEG
Genes (16): CD28, CD40, CD40LG, CD86, HLA-DRA, HLA-DRB1, IFNG, IFNGR1, IFNGR2, IL12RB1, IL12RB2, IL18R1, IL2, IL2RA, IL4, IL4R
